Paper: PMC7774717
Gene lists read by software from the paper's tables and supplementary files (Rummagene). Names were converted to human gene symbols, whatever the organism studied; row order is not kept.

Column: CAM4-9-9620-s001.docx-3-Table_S4_Independent_SNPs_identified_in_the_current_study_in_the_model_in_the_presence_of_other_SNPs_identified_previous_studies_1
Caption: the PanC4 (dbGaP#: phs000648.v1.p1) studies in populations of European ancestry as described previously (Figure **S1**)  Supplementary Material  Click here for additional data file
Genes (13): ARHGEF7 FMN1 KIF5B MAP2 MGAT3 PDGFB PRKAG2 RPTOR SLC2A13 SLC2A6 SLC5A3 SMC2 TP53

Column: CAM4-9-9620-s001.docx-5-Table_S6_Significant_results_in_the_gene-based_test_with_VEGAS_method_1
Caption: the PanC4 (dbGaP#: phs000648.v1.p1) studies in populations of European ancestry as described previously (Figure **S1**)  Supplementary Material  Click here for additional data file
Genes (9): AQP5 FMN1 GIT1 KIF5B MAPRE1 MGAT3 RAPGEF1 RHOA WASF2
